Paper: PMC13610010
Source: Rummagene, which extracts columns of genes from supplementary tables. Genes are given as human symbols even where the study used another organism, and not in the table's order.

Column: v1.xml-Table_3-Solution
Genes (5): ADCY2, ADCY3, ADCY4, ADCY1, ADCY5
